Paper: PMC10566187 (part 1 of 2)
Source: Rummagene, which extracts columns of genes from supplementary tables. Genes are given as human symbols even where the study used another organism, and not in the table's order.

Column: 12935_2023_3077_MOESM10_ESM.xls-Sheet1-Unnamed_1
Caption: were further studied. Venn diagram based on mass spectrometry and Flg-MND1 mass spectrum identified **10**  Additional file 10: Table 9. Mass spectrometry and Flg-MND1 mass spectrum results
Genes (100): ABCE1, ACTB, ALB, ALDOA, ALG13, ANXA1, ANXA2, ANXA3, ARG1, ATAD3B, AZGP1, AZU1, BLMH, CALML5, CASP14, CAT, CDSN, CFL1, CPA4, CPNE3, CSTA, CTSG, DCD, DCUN1D2, DMKN, DSC1, DSC3, DSG1, DSP, ECM1, EEF1A1, ELANE, ENO1, ERICH3, FABP5, FAU, FBXO41, FLG, FLG2, GAPDH, GSN, H2AC6, H3C1, H4C1, HMGN2, HRNR, HSPA5, HSPA8, JUP, KPRP, LGALS7, LTF, LYZ, MNDA, MPO, MYH9, NCCRP1, PARL, PDE7B, PHTF1, PIP, PKM, PKP1, PLEKHH3, POF1B, PPL, PRDX1, PRDX2, PRXL2B, PSMA6, RCOR1, RPL13, RPL26, RPL28, RPL38, RPS10, RPS13, RPS19, RPS25, RPS3, RPSA, S100A14, S100A7, S100A8, S100A9, SBSN, SERPINB1, SERPINB12, SERPINB3, SHMT2, TGM1, TGM3, TKT, TMEM200B, TPM3, TUBA1B, TXN, UBC, VIM, YWHAZ

Column: 12935_2023_3077_MOESM3_ESM.xls-Sheet1-Supplementary_Table_2_Gene_sets_of_DEGS_and_GSE122130
Caption: each data set were shown in Additional file 2: Table S1 and Additional file **3**  Additional file 3: Table S2. Gene sets of DEGS and GSE122130
Genes (63): ARHGAP11A, AURKA, BAMBI, CCNB1, CCNE1, CD55, CDC45, CDH17, CDK1, CDKN2A, CEACAM1, CEACAM5, CENPI, CENPU, CENPW, CKAP2, CKAP2L, CKS2, CLDN1, CLDN4, CLDN7, CXCL1, CXCL8, DEGS1, DEPDC1B, ENO1, FANCB, FOXD2, GINS4, GJB3, KIF18A, KIF20A, KIF23, KLK6, MARVELD3, MCM6, MELK, MKI67, MND1, MUC12, MUC13, NEB, NMU, NR5A2, PARPBP, PBK, PLAUR, PLEKHS1, PLK1, PMAIP1, PRC1, S100A10, SERPINB5, SHCBP1, SLC39A8, STIL, STRIP2, TOP2A, TRIP13, TTK, UBE2C, UBE2T, URB2

Column: 12935_2023_3077_MOESM3_ESM.xls-Sheet1-Unnamed_4
Caption: each data set were shown in Additional file 2: Table S1 and Additional file **3**  Additional file 3: Table S2. Gene sets of DEGS and GSE122130
Genes (2491): AARS1, AASS, ABAT, ABCA13, ABCA4, ABCA6, ABCA8, ABCB6, ABHD12B, ABHD18, ABHD4, ABHD5, ABLIM3, ABRACL, ACAD11, ACADL, ACAP1, ACAT2, ACBD4, ACCS, ACKR3, ACSBG2, ACSL1, ACSL6, ACSM4, ACSS3, ACTMAP, ACY3, ADAM11, ADAM12, ADAM19, ADAM22, ADAMTS10, ADAMTS13, ADAMTS16, ADAMTS17, ADAMTS6, ADAMTS9, ADAMTSL1, ADCY1, ADCY5, ADD2, ADGRD1, ADGRD2, ADGRE1, ADGRF1, ADGRF5, ADGRL2, ADHFE1, ADM2, ADO, ADORA2A, ADPRM, ADRA1B, ADRA2C, ADRB1, ADRB2, ADTRP, AFDN, AFF1, AFF3, AFP, AGA, AGBL2, AGBL3, AGFG2, AGMO, AGPAT3, AGPAT4, AGTPBP1, AHRR, AICDA, AIG1, AIPL1, AIRE, AJM1, AJUBA, AK3, AK4, AKAIN1, AKAP6, AKR1A1, AKR1C1, AKR1C2, AKR1C3, AKT3, AKTIP, ALDH1L2, ALDH2, ALDH3A1, ALDH3A2, ALOX12, ALOX15, ALOX5, ALPK1, ALPK2, ALPK3, ALX1, AMACR, AMDHD2, AMER2, AMIGO1, AMMECR1L, AMN, AMT, AMY2B, ANGPT1, ANK2, ANK3, ANKAR, ANKRD1, ANKRD18A, ANKRD2, ANKRD29, ANKRD30B, ANKRD33B, ANKRD36, ANKRD36C, ANKRD44, ANKRD55, ANKRD63, ANO2, ANO4, ANTXR1, AOC3, AP1AR, AP1M2, AP3B2, APBB1, APBB2, APLF, APOC1, APPL1, AQP6, AQP7, AR, ARAP2, ARHGAP10, ARHGAP18, ARHGAP20, ARHGAP24, ARHGAP25, ARHGAP28, ARHGAP29, ARHGAP32, ARHGAP4, ARHGAP44, ARHGAP5, ARHGAP6, ARHGDIB, ARHGEF10, ARHGEF28, ARHGEF33, ARHGEF6, ARL15, ARL17B, ARL6IP6, ARL9, ARMCX2, ARMCX5-GPRASP2, ARSJ, ARX, ASAH1, ASAH2B, ASAP3, ASB16, ASCL5, ASGR1, ASNS, ASPG, ASPNAT, ASS1, ASTN1, ASZ1, ATAD5, ATL1, ATOH8, ATP11C, ATP1A2, ATP8B1, ATP8B2, ATXN1, AUTS2, AVIL, AVL9, AVPI1, AXIN2, B3GALT5, B4GALNT1, B4GALT6, BACE2, BACH1, BAG1, BANK1, BARX2, BBC3, BBLN, BBS1, BBS7, BCAS3, BCL2, BCL2L2, BDNF, BEND5, BEND6, BEND7, BFSP1, BHLHE41, BICC1, BLTP1, BLTP3A, BMAL1, BMP3, BMPR1B, BNC2, BNIP3L, BOC, BOD1, BRCA1, BRIP1, BRK1, BRME1, BRSK2, BST1, BTC, BTNL8, C10orf62, C10orf95, C11orf68, C11orf71, C12orf76, C15orf40, C15orf61, C17orf100, C17orf58, C17orf75, C19orf38, C1GALT1C1L, C1QTNF12, C1QTNF2, C1QTNF3, C1R, C1S, C1orf115, C1orf146, C1orf21, C1orf54, C22orf39, C2orf15, C2orf66, C2orf80, C2orf81, C4orf36, C4orf46, C5, C5AR1, C5orf34, C5orf46, C6orf118, C6orf52, C7orf25, C8G, C8orf88, C9orf40, C9orf43, C9orf72, C9orf85, CA13, CABP5, CABYR, CACHD1, CACNA1B, CACNA1C, CACNA1D, CACNA2D1, CACNB2, CADM1, CADM2, CADPS2, CAGE1, CALCOCO1, CALCRL, CAMK2D, CAMK2N1, CAMK2N2, CAMTA2, CAND2, CAPN3, CAPS2, CARD14, CARF, CARM1, CARMIL3, CARNS1, CARS1, CASD1, CASP3, CATSPER3, CAVIN2, CAVIN3, CAVIN4, CBR4, CBS, CBY1, CBY3, CC2D2B, CCDC102B, CCDC110, CCDC122, CCDC136, CCDC144A, CCDC146, CCDC148, CCDC150, CCDC169, CCDC171, CCDC18, CCDC180, CCDC183, CCDC191, CCDC25, CCDC28A, CCDC3, CCDC50, CCDC54, CCDC69, CCDC71L, CCDC85A, CCDC91, CCDC92, CCDC92B, CCER2, CCN1, CCN2, CCNB1IP1, CCNH, CCNJL, CCS, CCSER1, CCSER2, CCT6B, CD22, CD226, CD2AP, CD33, CD34, CD36, CD3G, CD40, CD74, CD8A, CD96, CDC42BPA, CDC42EP1, CDC42EP3, CDC45, CDH13, CDH17, CDH18, CDH2, CDH7, CDHR2, CDHR3, CDK20, CDK5R1, CDK6, CDKN2AIP, CDNF, CDON, CDS1, CDX2, CEACAM19, CEBPG, CEL, CELF2, CELF4, CELF6, CENPP, CENPU, CEP112, CEP120, CEP126, CEP57, CEP63, CEP72, CERS6, CETN3, CETP, CFAP100, CFAP119, CFAP221, CFAP251, CFAP299, CFAP418, CFAP44, CFAP52, CFAP58, CFAP70, CFAP97, CFH, CFHR1, CFHR4, CFI, CFP, CGGBP1, CHAC1, CHAD, CHDH, CHIC1, CHIC2, CHL1, CHMP1B, CHN1, CHN2, CHP2, CHRDL1, CHRFAM7A, CHRM1, CHRM2, CHRNA7, CHST10, CHSY3, CIART, CIMIP5, CIRBP, CIROZ, CITED4, CKMT2, CLCN4, CLDN16, CLDN23, CLDND2, CLEC18A, CLEC18B, CLEC1A, CLEC2B, CLEC2D, CLEC3B, CLEC4E, CLEC7A, CLGN, CLIC2, CLIP2, CLIP3, CLIP4, CLSTN2, CLTCL1, CLYBL, CMTM4, CMTM7, CMTM8, CNBD1, CNDP2, CNGA3, CNIH3, CNKSR3, CNTLN, CNTN5, CNTNAP3, CNTNAP3B, COA6, COCH, COL11A1, COL12A1, COL13A1, COL15A1, COL18A1, COL25A1, COL27A1, COL8A1, COL9A2, COLEC11, COLQ, COMMD3, COMMD3-BMI1, COPZ2, COQ2, CORO6, CORT, COXFA4L2, CPA3, CPE, CPEB1, CPED1, CPLX2, CPM, CPNE9, CPO, CPQ, CPZ, CR1, CR2, CRACDL, CRB3, CREB5, CREBRF, CRHR2, CRISPLD1, CRY1, CRYGN, CRYGS, CRYL1, CSF1, CSF2RA, CSGALNACT1, CSH2, CSPP1, CSRP2, CT83, CTF1, CTH, CTHRC1, CTNNA3, CTNS, CTSD, CTSF, CTSH, CTSO, CTTNBP2, CUEDC1, CUZD1, CXCL2, CXCR4, CYB5A, CYB5D2, CYBB, CYBRD1, CYFIP2, CYP1A1, CYP1B1, CYP27A1, CYP27C1, CYP2C18, CYP2E1, CYP2R1, CYP2U1, CYP39A1, CYP3A43, CYP4A11, CYP4V2, CYP4X1, CYS1, CYSRT1, DAB2, DACH1, DAP, DAPK1, DAPK2, DCAF10, DCAF16, DCAKD, DCLK2, DCLRE1A, DCPS, DCT, DDAH1, DDB2, DDIT3, DDO, DDX53, DEAF1, DENND11, DENND2D, DERL3, DESI2, DGKI, DGLUCY, DHRS11, DHRS12, DHRS13, DHRS3, DIP2C, DIPK1A, DIPK1B, DISP3, DKK1, DKK3, DMAC2L, DNAAF11, DNAAF6, DNAAF9, DNAH1, DNAH11, DNAH12, DNAI1, DNAI4, DNAI7, DNAJB9, DNAJC6, DNASE2B, DNM3, DNMT3L, DOCK11, DOCK2, DOCK3, DOK7, DORIP1, DPP7, DPPA4, DPY19L2, DPY19L3, DPYSL3, DRAM1, DRC5, DRICH1, DRP2, DSC1, DSC3, DSE, DSG3, DTX3, DUSP1, DUSP15, DUSP5, DVL2, DYRK4, DZANK1, DZIP1, DZIP3, E2F5, ECI1, ECPAS, EDA2R, EDIL3, EDN1, EDNRA, EFCAB6, EFCC1, EFHB, EFNA5, EGF, EGFR, EGR2, EID2B, EID3, EIF1, EIF4EBP1, ELAC1, ELAPOR2, ELF5, ELMO1, ELMOD1, ELN, ELOVL4, ELOVL7, EMB, EMILIN2, ENO3, ENPP1, ENPP6, EOMES, EPB41L3, EPB41L4A, EPB41L5, EPC2, EPHA3, EPHA5, EPHA6, EPHB2, EPHX2, EPM2A, EPPIN, ERBB4, ERBIN, ERCC6L2, ERLN, ERMAP, ERP29, ERV3-1, ETFRF1, ETHE1, ETNPPL, ETV1, ETV7, EVA1A, EVI5L, EVL, EXD3, EXOC3, EXOSC3, EXOSC8, EXOSC9, EXPH5, EYA4, EYS, EZH1, EZH2, F2R, F2RL2, F8, FAAH, FAAH2, FABP2, FABP3, FABP5, FABP7, FADS2, FAIM, FAM110C, FAM117A, FAM124A, FAM13B, FAM149A, FAM161A, FAM169A, FAM171A1, FAM171B, FAM174B, FAM186A, FAM194C, FAM221A, FAM228B, FAM241A, FAM24B, FAM43A, FAM86B1, FAR2, FARP1, FAT3, FAT4, FBLN7, FBXL17, FBXL20, FBXO10, FBXO16, FBXO25, FBXO32, FBXO4, FBXO43, FBXO8, FBXW4, FBXW5, FCGRT, FCMR, FEZF1, FGD1, FGF1, FGF12, FGF5, FGF7, FGFR2, FHDC1, FHIP1A, FHIT, FHL1, FHL2, FHOD3, FIGN, FIGNL1, FJX1, FKBP1B, FLACC1, FLCN, FLG2, FLRT2, FMC1-LUC7L2, FMO5, FNDC10, FNIP1, FNIP2, FOXD4L6, FOXE1, FOXF1, FOXF2, FOXG1, FOXL2, FOXL2NB, FOXN3, FOXP1, FOXP2, FOXQ1, FRAT1, FRG1, FRMD3, FRMD4A, FRMD5, FRMPD4, FRRS1L, FRS3, FRY, FSIP2, FST, FTH1, FUT4, FUT6, FYN, FZD2, FZD6, FZD8, G0S2, G6PC1, G6PD, GAB1, GAB2, GABARAPL1, GABRA3, GABRA5, GADD45A, GADD45B, GAGE1, GAGE12H, GAL3ST2, GAL3ST3, GALC, GALNT12, GALNT13, GALNT17, GALNT18, GALNT3, GALNT5, GALNTL6, GAPDHS, GAPT, GARIN1A, GARRE1, GAS1, GAS2, GAS7, GASK1B, GATA4, GATAD1, GBP1, GCGR, GCLC, GCNT4, GDA, GDF1, GDF15, GDPD4, GEM, GFI1, GFRA3, GGACT, GGN, GGNBP2, GGPS1, GGT5, GJA3, GJA9, GJB7, GJD3, GLDN, GLI2, GLI3, GLIPR1L1, GLIPR2, GLIS3, GLRA2, GLRB, GLS2, GLUL, GMPR2, GNAI1, GNAO1, GNAQ, GNG2, GNG7, GNGT1, GNMT, GNPDA2, GNRH2, GOLGA4, GOLGA6C, GOLGA6L10, GOLGA8H, GOLGA8J, GOLGA8K, GON7, GOT1, GPALPP1, GPAT2, GPC4, GPC5, GPLD1, GPM6B, GPNMB, GPR108, GPR137C, GPR160, GPR161, GPR173, GPR176, GPR18, GPR183, GPR37, GPR68, GPR85, GPRASP3, GPRIN2, GPT2, GRAMD2A, GRB10, GREB1, GREM1, GREM2, GRHPR, GRID1, GRIK2, GRIN2C, GRIP2, GRK4, GRM1, GRM3, GRPEL2, GRPR, GSDMD, GSG1, GSR, GSTT1, GTF2H1, GTF2IRD2B, GULP1, GXYLT2, GYG2, GZF1, H1-0, H1-1, H1-10, H1-4, H2AC14, H2AC16, H2AC25, H2AC6, H2AC7, H2BC26, H4C16, H4C8, H6PD, HACD4, HAND2, HAPLN2, HAS2, HCLS1, HCN2, HDC, HDX, HEATR4, HEBP1, HELLS, HES4, HESX1, HEXD, HEY2, HHAT, HHEX, HHIPL1, HIC1, HIF3A, HINT3, HIPK2, HIVEP2, HKDC1, HLA-DMB, HLA-DRA, HLCS, HMCN1, HMCN2, HMGA2, HMGB2, HMGN5, HMSD, HMX3, HNF4G, HOMER1, HOMEZ, HOOK1, HOXA3, HOXB4, HOXB9, HOXD10, HOXD11, HOXD4, HOXD8, HOXD9, HPF1, HPGD, HPS1, HPS5, HRCT1, HRK, HS6ST2, HS6ST3, HSBP1L1, HSD17B14, HSPBAP1, HTR2C, HTRA1, HUNK, HUWE1, HVCN1, HYCC1, HYLS1, IARS1, ICA1, ICAM2, IDI1, IDNK, IDUA, IFFO1, IFI16, IFI27, IFI35, IFI44L, IFITM1, IFITM10, IFNE, IFRD1, IFTAP, IGFALS, IGFN1, IGLL1, IKZF2, IL10, IL15RA, IL16, IL17RB, IL18R1, IL1A, IL1B, IL1R1, IL21R, IL24, IL2RA, IL3, IL31RA, IL37, IL3RA, IL7, IMMP2L, IMPG2, INAFM1, ING2, ING4, INPP1, INPP4B, INPP5E, INPP5K, INPPL1, INSC, INSIG1, INSL4, INSR, INSYN2B, IQCB1, IRAK3, IRF2BP1, IRF9, ISL1, ISLR2, ISM1, ITGA10, ITGB3, ITIH4, ITK, ITPR1, IZUMO4, JADE3, JAKMIP3, JCAD, JDP2, JHY, JMY, JOSD2, JPH1, KANSL1L, KAT14, KAT2B, KATNAL2, KBTBD11, KCNAB2, KCNE2, KCNG2, KCNG3, KCNH1, KCNH5, KCNIP3, KCNJ10, KCNJ14, KCNJ2, KCNK15, KCNMA1, KCNMB3, KCNQ5, KCNRG, KCNS3, KCNU1, KCTD15, KCTD19, KCTD7, KEAP1, KIAA0319, KIAA0408, KIAA0825, KIAA0930, KIF13B, KIF21B, KIF26A, KIF26B, KIF27, KIF5A, KIFC3, KIR2DL1, KIT, KLF11, KLF15, KLF2, KLF4, KLF7, KLF9, KLHDC1, KLHDC2, KLHDC7A, KLHDC9, KLHL10, KLHL15, KLHL22, KLHL24, KLHL3, KLHL33, KLHL35, KLHL42, KPNA7, KRAS, KRCC1, KRT10, KRT7, KRT86, KRTAP5-1, KYAT3, L3MBTL3, L3MBTL4, LACTB, LACTB2, LAMA1, LAMA2, LAMA3, LAMA4, LAMB1, LANCL3, LARGE1, LARP6, LBH, LBHD1, LBX2, LCA5L, LCN12, LCN15, LCP1, LDAF1, LDHC, LDLR, LDOC1, LECT2, LEF1, LEKR1, LENG8, LEP, LGALS8, LGR5, LHFPL6, LHX3, LHX4, LHX5, LIAT1, LIG1, LILRA5, LILRA6, LIMS1, LIMS2, LIMS4, LIN7A, LINGO2, LIPJ, LIX1, LMCD1, LMO2, LMO4, LOC100652777, LOC101927345, LOC101929805, LOC102723750, LOC105375817, LOC105379561, LOC107983962, LOC107984156, LOC107984203, LOC107985108, LOC107987004, LOC728392, LOC730098, LONRF1, LOX, LOXL3, LOXL4, LPA, LPAR4, LPAR6, LPIN1, LPIN2, LPL, LPXN, LRIG1, LRP12, LRP1B, LRRC1, LRRC2, LRRC32, LRRC37A3, LRRC37B, LRRC61, LRRC75A, LRRCC1, LRRIQ3, LRRIQ4, LRRK1, LRRK2, LRRN2, LSM6, LSM8, LSS, LTA, LTC4S, LURAP1L, LUZP2, LVRN, LYG1, LYNX1, LYPD1, LYRM9, LYSET, LYSMD3, M1AP, MACROD1, MACROD2, MADCAM1, MAFG, MAG, MAGEB2, MAGEB6, MAGED1, MAGI1, MAGI3, MAL2, MAMDC2, MAMDC4, MAP1B, MAP2, MAP2K5, MAP3K14, MAP3K15, MAP3K2, MAP3K7CL, MAP4K5, MARK1, MASP1, MAST4, MATN4, MBLAC1, MBLAC2, MBNL3, MBOAT4, MBP, MCCC1, MCF2, MCF2L, MCF2L2, MCHR2, MCIDAS, MCOLN2, MCTP1, MDFIC, MDH1B, ME1, ME3, MECOM, MED13L, MED22, MEF2A, MEF2B, MEF2C, MEGF6, MEGF8, MEGF9, MERTK, MEST, MET, METRNL, MFAP3L, MFHAS1, MGARP, MGAT4A, MIA2, MIB1, MID1, MINDY3, MIPOL1, MKX, MLANA, MLPH, MLXIPL, MMAB, MME, MMP17, MND1, MOAP1, MOB2, MOB3B, MOCOS, MOGAT3, MORC4, MORN4, MOSMO, MOXD1, MPP7, MPZL2, MRC2, MROH7, MROH8, MS4A2, MSANTD3-TMEFF1, MSMO1, MSRA, MSRB2, MSRB3, MTHFD2, MTMR8, MTRES1, MUC20, MUC5AC, MUCL3, MVB12B, MVK, MX1, MX2, MXRA8, MYADML2, MYB, MYBL1, MYBPC3, MYCBPAP, MYEF2, MYH10, MYH11, MYL12A, MYL5, MYLK4, MYO19, MYO1C, MYO1H, MYO7A, MYOCD, MYT1, MYT1L, N4BP2, N4BP2L1, NAALADL2, NABP1, NAGLU, NALCN, NALF1, NAPA, NAPB, NAT14, NAT8, NATD1, NBEA, NBPF1, NBPF3, NCAN, NCK2, NCOA7, NCR3LG1, NDST3, NEBL, NECAB1, NEDD9, NEFM, NEGR1, NEK1, NEK10, NEK3, NEK8, NEO1, NEURL1B, NEXN, NFASC, NFATC1, NFE2L2, NFIB, NFIX, NFKBIL1, NHLRC1, NHLRC2, NHLRC3, NHLRC4, NIBAN1, NINL, NIPAL2, NIPSNAP3B, NKAIN3, NKD2, NKX2-1, NKX2-8, NKX3-2, NLRC4, NLRP1, NLRP10, NLRP11, NLRP2, NLRP3, NLRP9, NME9, NMNAT3, NMRK1, NNT, NOAZFP, NOX1, NOXA1, NOXRED1, NPAS1, NPAS4, NPIPA8, NPIPB4, NPIPB5, NPIPB9, NPM2, NPNT, NPR3, NPY4R, NPY4R2, NQO1, NR1H4, NR2E1, NR2F1, NR3C2, NR6A1, NRCAM, NREP, NRG1, NRG4, NRIP3, NRL, NRTN, NRXN3, NT5M, NTN3, NTN5, NTRK3, NUAK1, NUP210, NUPR1, NUPR2, NXNL2, NYAP2, OARD1, OCIAD2, ODAD2, ODAD4, ODAPH, OGDHL, OGFRL1, OGT, OPLAH, OR11A1, OR2A1, OR2A25, OR2A4, OR2B6, OR51I2, OR6N1, OSBPL10, OSBPL6, OSGIN2, OTOA, OTUD7A, OTULINL, OXNAD1, P2RX4, P2RY6, P4HTM, PABPC4L, PACS1, PACS2, PAIP1, PAIP2B, PALD1, PALM2AKAP2, PALMD, PANK1, PAPLN, PAPSS1, PAQR6, PAQR8, PARD3B, PARD6G, PARP6, PARP8, PARVA, PAWR, PBLD, PBX3, PCDH10, PCDH7, PCDHA12, PCDHAC1, PCDHAC2, PCDHB12, PCDHB14, PCDHB15, PCDHB16, PCDHB4, PCDHB5, PCDHB8, PCDHB9, PCDHGA2, PCDHGA6, PCDHGA7, PCDHGA8, PCDHGB3, PCDHGC3, PCED1B, PCK2, PCLO, PCM1, PCNX2, PCOLCE2, PCYOX1L, PDCD1LG2, PDE1C, PDE2A, PDE4B, PDE5A, PDE6B, PDE6H, PDF, PDGFC, PDGFD, PDGFRL, PDIK1L, PDLIM3, PDZK1IP1, PEA15, PEAK1, PEG10, PELI2, PEPD, PEX5L, PFKFB1, PFKFB2, PFN2, PFN4, PGAP3, PGCKA1, PGM5, PGPEP1, PGRMC2, PHF2, PHF7, PHGDH, PHOSPHO2, PHOSPHO2-KLHL23, PHTF2, PI4K2B, PIANP, PIEZO2, PIK3C2A, PIK3R1, PILRB, PIM3, PINK1, PINX1, PIP5K1B, PIR, PITX2, PJA1, PJVK, PKD1L2, PKD2, PKIA, PKP2, PLA1A, PLA2G4C, PLAC8L1, PLAG1, PLB1, PLBD1, PLCB1, PLCB4, PLCD3, PLCE1, PLCL1, PLCXD3, PLEKHA5, PLEKHD1, PLEKHG1, PLEKHJ1, PLEKHM1, PLEKHM2, PLEKHO1, PLK2, PLPPR4, PLRG1, PLSCR1, PLSCR4, PLXDC2, PLXNC1, PM20D2, PMS1, PNCK, PNKP, PNMA2, PNMA6A, PNPLA7, POC1B-GALNT4, POLA2, POLD1, POLI, POLN, POPDC1, POPDC3, POU2AF2, POU6F1, PPAN-P2RY11, PPFIA3, PPM1A, PPM1H, PPM1L, PPP1R12C, PPP1R14C, PPP1R15A, PPP1R37, PPP1R3E, PPP1R9A, PPP2R2B, PPP2R2C, PRAG1, PRAP1, PRDM16, PRDM5, PRDM6, PRDM7, PRELID3A, PRICKLE1, PRIM1, PRIMPOL, PRKAA2, PRKACB, PRKAG2, PRKCE, PRKCH, PRKD1, PRKG1, PRKG2, PRND, PROC, PROM1, PRPSAP2, PRR15, PRR16, PRR22, PRR23A, PRR23C, PRRG1, PRSS12, PRSS36, PRSS48, PRSS55, PRSS56, PSAT1, PSD, PSIP1, PSKH1, PSMC3IP, PSPH, PSTK, PTCH1, PTCH2, PTGER3, PTGR3, PTHLH, PTN, PTPDC1, PTPN13, PTPRB, PTPRCAP, PTPRD, PTPRG, PTPRK, PTPRM, PTPRN2, PVRIG, PXDC1, PXDN, PXDNL, PXYLP1, PYCARD, QPCTL, QTGAL, QTRT1, RAB23, RAB24, RAB26, RAB32, RAB33B, RAB36, RAB38, RAB3IL1, RAB3IP, RAB40B, RAB9A, RAC3, RAD51C, RAD51D, RAD52, RADX, RAI14, RANBP17, RANGRF, RAP1GAP2, RAP1GDS1, RAPGEF1, RAPGEF2, RAPSN, RARRES2, RASGEF1C, RASGRF2, RASGRP3, RASIP1, RASSF10, RASSF6, RAVER2, RBFA, RBM24, RBM43, RBMS3, RCBTB1, RDH10, RDM1, RECK, RELB, RENBP, RETREG1, REX1BD, RFESD, RFK, RFPL1, RFPL3, RFTN1, RFXAP, RGL1, RGL4, RGPD1, RGPD4, RGS16, RGS17, RGS7, RGS9BP, RHEX, RHOBTB1, RHOBTB2, RHOBTB3, RHOJ, RIBC2, RILP, RIMOC1, RIMS1, RIMS4, RIT1, RMI1, RMI2, RNF103-CHMP3, RNF130, RNF144A, RNF144B, RNF146, RNF148, RNF150, RNF17, RNF180, RNF19A, RNF212B, RNF32, RNF41, ROBO2, ROM1, ROR1, RORA, RP9, RPAIN, RPH3AL, RPRM, RRAGB, RRAGC, RRAGD, RRM2, RSPO3, RTKN2, RTL4, RTL5, RTL8A, RUNX2, RWDD2B, RWDD3, S1PR1, S1PR3, SAA2, SALL4, SAMD11, SAMD12, SAMD13, SAMD5, SAMD7, SAMD9L, SAMTOR, SARM1, SASH1, SAT2, SATB2, SBK2, SCAND3, SCAP, SCARA3, SCARF1, SCGB2B2, SCHIP1, SCIN, SCLT1, SCMH1, SCML2, SCN1A, SCN3A, SCN3B, SCN4A, SCN8A, SCN9A, SCOC, SCUBE1, SCX, SDC2, SDCBP2, SDCCAG8, SDR16C5, SDR42E1, SEC31B, SECISBP2, SEL1L3, SELL, SEMA3D, SEMA4C, SEMA5A, SEMA5B, SEMA6A, SEMA6C, SEPSECS, SERPINI1, SERTAD4, SESN2, SETBP1, SETDB2, SETSIP, SEZ6, SGCB, SGPP2, SGTB, SH2D4A, SH2D5, SH2D6, SH3BGR, SH3BGRL2, SH3D19, SH3GL2, SH3GL3, SH3GLB2, SH3KBP1, SH3RF2, SH3RF3, SH3YL1, SHBG, SHC2, SHC3, SHF, SHFL, SHISA2, SHMT2, SHOC2, SHOX2, SHROOM2, SIAH3, SIDT1, SIRPA, SIRT2, SKIC3, SKOR1, SLAMF6, SLAMF7, SLAMF9, SLC10A5, SLC13A4, SLC15A3, SLC16A14, SLC16A9, SLC1A4, SLC1A5, SLC22A15, SLC22A23, SLC22A25, SLC22A7, SLC25A16, SLC25A21, SLC25A27, SLC25A29, SLC25A36, SLC25A38, SLC25A4, SLC25A43, SLC25A51, SLC26A1, SLC26A5, SLC27A5, SLC28A1, SLC2A11, SLC2A4, SLC2A9, SLC30A10, SLC31A1, SLC33A2, SLC35E2B, SLC35F3, SLC35G5, SLC43A1, SLC44A1, SLC44A2, SLC44A5, SLC47A1, SLC48A1, SLC49A4, SLC51A, SLC5A10, SLC5A12, SLC6A15, SLC6A16, SLC6A17, SLC6A4, SLC6A9, SLC7A1, SLC7A11, SLC7A7, SLC8A1, SLC9A3, SLC9A4, SLC9A7, SLC9A9, SLC9C1, SLCO1A2, SLCO1B1, SLCO2A1, SLFN12, SLFN12L, SLFN13, SLIT2, SLITRK4, SLITRK5, SLITRK6, SMAD6, SMAD9, SMARCA1, SMC1B, SMCO2, SMDT1, SMG6, SMIM13, SMIM19, SMIM29, SMIM5, SMIM8, SMPDL3A, SMPDL3B, SNAP25, SNAPC1, SNCA, SNTB1, SNX16, SNX20, SNX25, SNX30, SNX7, SOCS2, SORBS2, SORL1, SOX17, SOX5, SOX7, SP5, SP9, SPAG1, SPAG8, SPANXB1, SPANXD, SPARCL1, SPATA1, SPATA13, SPATA6L, SPATA7, SPATC1, SPDEF, SPDYE6, SPECC1L, SPIN1, SPIN2B, SPIN3, SPIN4, SPINK1, SPINK5, SPIRE1, SPMAP2L, SPNS2, SPRY1, SPRY3, SPX, SQSTM1, SRGAP1, SRGAP2B, SRGAP2C, SRL, SRPK3, SRPX, SRR, SSBP2, SSC5D, SSPN, ST3GAL1, ST3GAL3, ST3GAL4, ST3GAL6, ST6GAL1, ST8SIA1, ST8SIA5, STAC, STAG3, STARD4, STAU2, STC2, STIMATE-MUSTN1, STK11, STK26, STK33, STKLD1, STON1, STOX1, STRADB, STRC, STX17, STX1B, STX3, STXBP5L, STXBP6, SUGCT, SULT1C2, SULT1C4, SULT1E1, SUSD5, SV2C, SVEP1, SVOPL, SWAP70, SYCE1L, SYCE2, SYDE2, SYNE1, SYNE2, SYNJ2, SYNM, SYNPO2, SYT1, SYT11, SYT15, SYTL5, TACC1, TACR2, TAF15, TAF7L, TARS1, TAS2R14, TAS2R30, TAS2R4, TBC1D10C, TBC1D15, TBC1D17, TBC1D2, TBC1D3E, TBC1D3G, TBC1D3K, TBC1D3L, TBC1D4, TBC1D7-LOC100130357, TBC1D9, TBCEL, TBCK, TBL1Y, TBX15, TBX19, TBX2, TBXAS1, TCAF1, TCEAL1, TCEAL4, TCF24, TCF4, TCIM, TCP11L2, TCTA, TDP2, TDRD12, TDRD6, TDRP, TEAD1, TECTA, TEDDM1, TEFM, TES, TESC, TEX22, TEX36, TEX55, TFEC, TGFBR1, TGFBR3L, THAP10, THBD, THOC6, THRB, THSD1, TIGD4, TIGD7, TIMM10B, TIPE3, TLCD3B, TLCD4, TLE4, TLN2, TLR3, TLR4, TLR5, TMCC2, TMCC3, TMEFF1, TMEFF2, TMEM116, TMEM129, TMEM131L, TMEM140, TMEM160, TMEM161B, TMEM170B, TMEM171, TMEM178B, TMEM192, TMEM200B, TMEM216, TMEM220, TMEM221, TMEM238, TMEM267, TMEM268, TMEM37, TMEM38B, TMEM64, TMEM74B, TMEM80, TMEM86A, TMPRSS5, TMTC2, TMX3, TNC, TNFRSF11A, TNFRSF11B, TNFRSF14, TNFSF13B, TNFSF4, TNFSF9, TNN, TOGARAM2, TOLLIP, TOP3A, TOX, TP53, TP53I13, TP53INP1, TPM1, TPPP, TPRA1, TRAM1L1, TRAPPC6A, TREML2, TREX1, TREX2, TRHR, TRIB3, TRIM17, TRIM2, TRIM22, TRIM25, TRIM35, TRIM37, TRIM44, TRIM45, TRIM52, TRIM54, TRIM6, TRIM66, TRIM67, TRIM72, TRIM74, TRIO, TRMT10B, TRMT9B, TRPC1, TRPM6, TRPV4, TSC22D3, TSEN15, TSG101, TSGA10, TSPAN2, TSPAN3, TSPAN5, TSPAN8, TSSC4, TTC13, TTC19, TTC32, TTC34, TTC6, TTC7B, TTLL1, TTLL11, TTLL3, TTLL7, TUB, TUBA1A, TUBB2B, TUBE1, TUSC1, TUSC3, TVP23A, TVP23C-CDRT4, TWIST1, TXK, TXN, TXNDC16, TXNRD1, TXNRD2, TXNRD3, TYK2, U2AF1L4, UAP1L1, UBA7, UBE2E2, UBE2L6, UBE2Q2, UBLCP1, UCHL1, UCK1, UFSP2, UGT2A1, UGT3A1, UGT8, ULBP1, ULK2, UPP1, UQCC5, UROS, USH2A, USP25, USP37, USP43, USP51, USP6, UST, UTRN, UTS2B, VAMP2, VAV1, VAV2, VEGFD, VEPH1, VHL, VLDLR, VNN1, VRTN, VSIG10L, VSTM1, VTCN1, VTI1A, VWCE, VWDE, VWF, VXN, WASF1, WASF3, WBP2NL, WDR25, WDR31, WDR83, WDSUB1, WFDC1, WFDC11, WHRN, WIPF1, WIPF3, WIPI1, WLS, WNK3, WTIP, WWC2, WWC3, XAF1, XAGE2, XK, YARS1, YEATS4, YIPF2, YPEL2, YPEL4, YPEL5, YY2, ZBED11, ZBED3, ZBED8, ZBTB10, ZBTB12, ZBTB18, ZBTB2, ZBTB26, ZBTB35, ZBTB38, ZBTB4, ZBTB7C, ZC2HC1A, ZC3H6, ZC3HAV1L, ZCCHC12, ZCCHC7, ZCCHC8, ZCCHC9, ZCWPW1, ZCWPW2, ZDHHC11, ZDHHC11B, ZDHHC14, ZDHHC2, ZDHHC21, ZFAND1, ZFHX2, ZFP2, ZFP37, ZFP62, ZFP69B, ZFPM2, ZFR2, ZGLP1, ZGRF1, ZHX2, ZIC5, ZKSCAN8, ZMAT1, ZMYM5, ZMYND11, ZMYND15, ZNF112, ZNF117, ZNF132, ZNF141, ZNF177, ZNF18, ZNF181, ZNF182, ZNF189, ZNF22, ZNF221, ZNF224, ZNF225, ZNF226, ZNF232, ZNF250, ZNF251, ZNF266, ZNF274, ZNF280B, ZNF280C, ZNF284, ZNF285, ZNF286A, ZNF302, ZNF311, ZNF324, ZNF329, ZNF33B, ZNF354C, ZNF358, ZNF367, ZNF382, ZNF383, ZNF385C, ZNF391, ZNF404, ZNF407, ZNF419, ZNF420, ZNF425, ZNF428, ZNF433, ZNF439, ZNF441, ZNF45, ZNF461, ZNF462, ZNF471, ZNF474, ZNF48, ZNF496, ZNF497, ZNF501, ZNF507, ZNF510, ZNF514, ZNF516, ZNF518A, ZNF519, ZNF524, ZNF529, ZNF540, ZNF541, ZNF546, ZNF549, ZNF550, ZNF554, ZNF559-ZNF177, ZNF564, ZNF566, ZNF571, ZNF572, ZNF573, ZNF575, ZNF579, ZNF580, ZNF585B, ZNF587B, ZNF594, ZNF595, ZNF599, ZNF607, ZNF610, ZNF618, ZNF621, ZNF624, ZNF627, ZNF649, ZNF655, ZNF658, ZNF660, ZNF667, ZNF670, ZNF671, ZNF674, ZNF70, ZNF709, ZNF718, ZNF736, ZNF737, ZNF75A, ZNF763, ZNF771, ZNF780B, ZNF782, ZNF804A, ZNF814, ZNF827, ZNF83, ZNF837, ZNF846, ZNF860, ZNF862, ZNF865, ZNF875, ZNF878, ZNF98, ZSCAN16, ZSWIM9, ZXDA, ZXDB
